Paper: PMC10352357
Source: Rummagene, which extracts columns of genes from supplementary tables. Genes are given as human symbols even where the study used another organism, and not in the table's order.

Column: 41598_2023_Article_38775.pdf-0-Sample_no_; 41598_2023_Article_38775.pdf-2-Sample_NO
Genes (5): BAG6, C6orf47, CLIC1, GPANK1, PRB3
